Paper: PMC10228953
Source: Rummagene, which extracts columns of genes from supplementary tables. Genes are given as human symbols even where the study used another organism, and not in the table's order.

Column: IJO-71-363.nxml--Parameters
Caption: pre-injection to 907.03 ± 1945.79 pg/ml post-injection (P-value 0.034) in all the 27 eyes [**Table 3**]  Comparison of macular thickness and intraocular cytokines pre- and post-DEX implant in all 27 eyesCMTCSFTMVTACIL-4IL-6IL-8IL-10VEGFIL-1βIP-10MCP-1IL-12
Genes (7): CCL2 CXCL10 IL10 IL4 IL6 VCL VEGFA
